Paper: PMC7025138 (part 2 of 13)
Gene lists read by software from the paper's tables and supplementary files (Rummagene). Names were converted to human gene symbols, whatever the organism studied; row order is not kept.

Column: mmc2.xlsx-Table_S6-Unnamed_29
Genes (140): ABCA5, ABHD2, ACAA2, ACO2, ACP2, ADAT2, ADGRE3, APOL6, ARID1A, ARL2BP, ARRB2, ASCC2, ATAD2B, AVIL, AWAT2, B4GALNT1, BCAP31, BCKDHA, BCL11B, BEX2, BPIFA1, CCDC141, CCDC74A, CDC37, CDK5, CEACAM3, CFH, CHCHD1, CHCHD2, CHDH, CHPT1, CIAO2B, CISD3, COPS7A, COPS7B, CR1, CRYGS, CSNK1G3, CTDNEP1, CTNNAL1, CUL4B, CXCL16, DDX47, DHRS13, DMXL2, DROSHA, DYSF, ECH1, EDAR, EEF2, EEF2KMT, ELOVL2, EPS8L1, EZR, FCAR, FOXK1, GATD3, GCC1, GCN1, GNAI3, GPI, GRK2, GSDMD, GUCD1, GUCY1A1, HECA, HECTD3, HMCES, HOPX, HSPB7, IFI27L2, IFI44, IFIT2, IFT20, IFT25, IKZF5, IL36R, ITPR3, ITPRIPL1, KIF20A, KRTAP10-2, KRTAP17-1, LIN7C, LPGAT1, LSMEM2, MAD2L2, MBOAT2, METAP1D, METTL1, MFSD8, MGA, MICAL1, MICU2, MIER3, MOB1B, MPV17L2, MRFAP1L1, MRGPRE, MRPL58, MTMR6, MYH9, NDUFAF2, NDUFS7, NOB1, NRDE2, NT5C, NUP133, NUP37, OXSR1, PACS1, PCOLCE2, PLAC9, PLPP5, POLR3GL, PPFIA1, PPP4R1, PTGS1, PTPN9, PTPRK, RAB22A, RASGRP4, RBX1, RNF6, RPS26, SAR1B, SERINC3, SIRPD, SMARCD2, SNPH, SOX17, TMEM154, TOMM40, TPD52, TSLIG3A, TSTD1, UBXN1, UCP1, XRCC5, YARS1, ZNRD2

Column: mmc2.xlsx-Table_S6-Unnamed_30
Genes (140): ABCA9, ACKR1, ADAM15, AEBP1, AGRP, AKR7A2, AMBRA1, AMZ2, ANKRD54, ANXA2R, APH1B, APOL2, AQP5, ARAP1, ARFGAP3, ARL5A, ARPC5, ASPRV1, BOC, BPGM, BRK1, BUD13, CALML6, CASK, CCSAP, CD164, CD58, CD59, CLDN5, CLDND1, CLEC4A, CLEC4D, CNOT7, CRTC2, CTC1, CTSA, DCAF6, DCXR, DHX15, DLG2, DMAC2L, DNAJC6, EBP, EPB41L4A, EPHX2, ERH, ETHE1, FBXO15, FITM1, FTH1, FTSJ3, FUS, FUT8, GABARAPL2, GALNT1, GALNT15, GNGT2, GRAP, HAND1, HCLS1, HMG20B, HOXC5, HRH4, HSD17B4, IGSF6, IL1R2, ING1, JMJD8, KDM3B, KLF10, KY, L3MBTL2, LAMTOR3, LEMD2, LIG4, LY6E, MCM7, MFHAS1, MMD, MOB3B, MRPS15, N4BP2L1, NABP1, NDFIP1, NDUFS5, NET1, NOP10, NTF4, NUP210, OR11A1, OR9K2, OSTF1, PCIF1, PCNX4, PEDS1, PFDN1, PFDN6, PHF11, PHF3, PIP4K2C, POGZ, POLR2G, PPP1CA, PPP1R3B, PRAMEF1, PRDX3, PRPSAP1, PWP2, R3HCC1, RAB11FIP5, RAD51, RAPGEFL1, RASGRP3, REL, RFC4, RHOT2, RPL35, RPL36, RPS7, RRAGA, RSPH9, SBNO2, SLC15A3, SMARCA4, SMARCD1, SNRNP25, SPATS1, SSR4, SUOX, TARM1, TCEA3, TIMM9, TLK1, TMEM125, TMEM129, TMEM256, TTC1, UBASH3B, ZNF524, ZNF526

Column: mmc2.xlsx-Table_S6-Unnamed_31
Genes (140): ACOX1, ADCY9, AGTRAP, ARHGEF11, ATF6B, ATP11A, ATP6V1F, ATP7A, AZIN1, BCAT2, BLZF1, CACNG5, CALM1, CALU, CCDC157, CCDC74B, CCNC, CD40, CD8A, CDCA7, CDK16, CDK5RAP3, CHMP7, CHUK, CIB1, CKS2, CLCF1, CLK2, COPB2, COPRS, CPEB4, CSPP1, CYB5D2, DACH1, DCAF4L1, DESI1, DEXI, DNAJC11, DNPH1, EEF2KMT, EEIG1, EIF2B5, EIF4A3, ENAH, EPAS1, FANCA, FCRL1, FEV, FGFR1OP2, FMO1, FRG1, FUCA2, GAK, GBE1, GFI1B, GGT7, GLCCI1, GTF3C6, H2AC8, HACD2, HAUS7, IER3IP1, IFNA17, IL17C, IL18BP, INTS12, INTS5, JADE3, JUNB, KCNH7, KCNK16, LGALS1, LINGO3, LLPH, LMTK1, LRIF1, LRP10, LYSMD2, MAD2L1BP, MAT2B, MMP9, MOAP1, MOB3A, MRPL22, MRPL41, MRPL47, MRPS33, NFE2, NIPBL, NPC1, NSUN3, NTNG2, PABPC1L, PCDHGC5, PCSK2, PDIA5, PIGA, PLXDC2, PMP22, POLG, POP5, PPP4R1, PRAP1, PRDX2, PRKACB, PSMB7, PSMD4, PSORS1C2, PYM1, RABGGTA, RB1CC1, RNASEH2C, RNF113A, RNF181, RPN2, RPS3, RSRC2, SCLT1, SLC4A1AP, SMCR8, SPON2, SRRM1, SSBP1, STAG2, TBC1D19, TIMM17B, TIMM23, TMEM120A, TMEM141, TMEM97, TMOD1, TRAFD1, TRANK1, TSHZ1, TSPAN16, UBAC1, UBR1, UFSP1, ZBTB44, ZNF408

Column: mmc2.xlsx-Table_S6-Unnamed_32
Genes (140): ABCC5, ABHD5, ABRAXAS1, ACSL6, ADAR, ADAT2, AKR1A1, ANO7, AP2A2, ARF3, ARF4, ARID3B, ATG12, ATG2B, ATL2, ATP5F1E, BMX, BSN, BTLA, C1GALT1C1, CACNA2D2, CAPN1, CASC3, CCDC57, CCNA2, CD69, CD99, CEP19, CEP20, CERKL, CHCHD2, CHD1, CKAP4, CKB, CNIH1, COL21A1, CPT2, CRYBG1, DCBLD2, DNAJC5, DOK2, DPH5, EDAR, EDC4, EFNA4, ETFBKMT, EXOC1, F9, FAM177B, FAM32A, FAM91A1, FBLN7, FCHSD2, FH, FMO4, GALT, GAMT, GLTPD2, GP6, GPD2, GPSM2, GSG1L, HCLS1, HECA, HESX1, HIPK2, IFRD2, IKZF3, IPMK, ITGA9, JOSD2, KIAA1671, KIF3B, KRT33B, LAPTM5, LGALS3BP, LSM1, MAGEB16, MARCKSL1, MLC1, MRI1, MRPL12, NAIP, NCOA4, NCOR2, NDUFA8, NDUFB8, NELL2, NEU1, NFIL3, NHEJ1, NOSIP, NOTCH2, NUP98, OR56A4, OSBP2, OSBPL8, PDK3, PDP1, PHB2, PPM1K, PPP3CC, PRB4, PRDX4, PRPF39, PTK2, PTPN23, R3HCC1, RAD54L2, RALB, RHOBTB2, RMND5B, RNF25, RNPEPL1, ROGDI, RORA, RPS6KA1, RPS6KC1, RRP36, SAFB2, SEC24A, SGTB, SH3BGRL3, SIKE1, SLC35G5, SLC52A1, SLC6A8, SYT2, TIMP2, TMEM140, TSPAN33, TXNDC15, TXNDC17, UBE2D4, UBE2I, WDTC1, ZHX2, ZNF416, ZNF697, ZSWIM5

Column: mmc2.xlsx-Table_S6-Unnamed_33
Genes (138): ABI3, ABTB1, AMOT, AP4S1, ARMC5, ATP5PF, B3GNT5, B3GNT9, BAX, BCAT2, BCL9L, BEX1, C1QC, CA1, CAMK2N2, CBL, CBR4, CCAR2, CCDC191, CD300LF, CENPV, CLDND2, CMTR2, CPEB4, CREB1, CRIPTO3, DDX11, DDX23, DHRSX, DLGAP5, DMAC2L, DNAJB13, DPY30, DTD1, ECE1, EFNA5, ELMOD2, EMC6, EPRS1, ERAL1, ETV2, EVX1, FHIP1B, FMO3, GALNS, GIMAP4, GMEB2, GPATCH8, GRAP, GSKIP, H1-6, H2AC6, HMGB2, HOPX, IL34, IL4R, ING1, INPP5B, KDM7A, LARGE1, LCE3C, LGR6, LILRA1, LMNB1, LRPPRC, LSR, LTBP1, LY86, LYPLA2, MEN1, METRN, METTL23, MGA, MRPL14, MRPL38, MRPS28, MYH10, MYH9, NDUFAF4, NDUFB9, NDUFC2, NEIL3, NFIA, NOL7, NR2C2, NSFL1C, NSMCE3, NSUN6, NTF4, OR52R1, OSBPL11, PAF1, PAXIP1, PBX1, PDE4A, PEAR1, PGM2, PHF6, PHIP, PHOX2B, PHPT1, PLEKHA1, PPIP5K2, PPM1G, PPP1R11, PRELID3A, PRIM2, PTAFR, RAB33B, RAC1, REPS2, RMI2, S100A12, S1PR1, SCP2D1, SIAH2, SKIL, SLC33A1, SLC9B1, SLX9, SMAP1, SMARCAL1, SSTR4, STRN4, TDRD5, TECPR2, TENT4B, TIMM10, TIMMDC1, TNIP2, UBA3, VCP, VPS33A, YJU2, ZDHHC13, ZNF175, ZNF181, ZNF354A

Column: mmc2.xlsx-Table_S6-Unnamed_34
Genes (135): AAMP, ABHD16A, ACSL5, ACSM4, ACSM5, AGK, AMPD2, ANKRD17, ANO3, ARHGAP30, ARPC2, ASB14, B4GALT7, BPNT1, BTK, BUB1B, C2CD4D, CAPG, CCL3, CDK17, CEACAM21, CEBPD, CEP63, CFHR4, CHD1L, CHD6, CHMP7, CHP2, COX16, CPNE5, CRTAP, CTSE, CTSF, CTXN2, CXCL6, CYB5A, DEDD2, DEK, DENND11, DSE, DXO, DYNC1LI1, EEF1D, EFCAB12, EPHB2, EPSTI1, FOXF2, G3BP2, GEMIN8, GFI1, GHSR, HADHA, HAUS5, HCN1, HEPACAM2, IGF1, IK, ING3, INO80E, IPMK, ITGAX, KHDRBS2, KIF1B, KIF20B, KLHDC8B, KLRB1, LSM3, MED13L, MIGA1, MINK1, MLYCD, MRPL40, MRPL45, MRPL54, MSANTD2, MTX1, NCKIPSD, NDUFA12, NEDD8, NOCT, NPAT, NSUN5, NUP210, ODF2, OSBPL1A, OTUD7B, P4HB, PAFAH1B3, PAGR1, PANK4, PEPD, PEX1, PGRMC1, PNOC, PPP1CC, PRKCB, PRKCD, PRMT1, PSORS1C2, PTRH2, RAB11FIP5, RAB8B, RMDN2, RNF25, RPP25L, RPS9, RRP8, RUBCN, SCAMP4, SERBP1, SERPINB1, SLC18A2, SLC25A44, SLC41A1, SMARCA4, SNCA, SNX17, SVBP, TASOR, TCN2, TFG, THSD7A, TLN1, TMEM200B, TSGA13, TUBA3E, UBALD1, UFL1, USP42, USP9Y, VCF2, WDFY3, WTAP, ZCCHC18, ZNF101

Column: mmc2.xlsx-Table_S6-Unnamed_35
Genes (139): ACOD1, ACSF3, ACTL6A, ACTN4, ADRA2C, ALAD, ALDH16A1, ALKBH3, ALOX5AP, ANKRD40, ANKRD49, ANKS6, ARID1A, ATG7, ATP5PO, ATP8B2, BIRC3, BMPR2, C1GALT1, CARHSP1, CCDC106, CCDC149, CCDC51, CCDC97, CCS, CD2AP, CD8A, CHCHD5, CHST12, CIAPIN1, CKS2, CLDN11, CNOT6L, COMMD3, COPB2, COQ9, CPNE7, CYCS, DDX19A, DOCK2, DTHD1, DYNAP, EBLN2, EEFSEC, ENPP1, EPHA1, ETNK1, FAM110A, FAM193B, FAM204A, FAR2, FDPS, FER1L6, FHDC1, FKBP2, FLOT2, FTSJ1, GLG1, GYPB, GYS2, HAGH, HAUS3, HDAC6, HGF, HHATL, HNRNPA1, HS2ST1, HSF1, IDI1, IL32, INF2, INPP1, IRF7, ISOC1, ITGB1BP1, ITPKC, KHDRBS1, KIF20B, KIT, KLHL14, KLHL18, KLHL8, KLRC1, LCE1D, LELP1, LILRA6, MACROD2, MAN1A1, MED9, MINDY1, MRGPRD, MTHFD1, NARF, NIFK, NPR2, NSMCE2, OSTM1, OXR1, PCBP1, PDE5A, PGLYRP1, PNP, PPRC1, PRPH2, PSEN1, PSG9, PUM2, RELCH, RFX1, RIC1, RNF5, RNFT2, RPA3, RPL12, RPLP2, RTL8A, SENP7, SLC11A1, SLC31A2, SLX9, SPOP, SRRM1, STING1, STOX2, STX8, TAL1, TFCP2, THOC6, TNFAIP6, TRIM5, TRIM71, TSEN34, TTC14, TTK, UBE2O, UBFD1, ZBED11, ZNF132, ZNF593

Column: mmc2.xlsx-Table_S6-Unnamed_36
Genes (141): ABCB4, ABCC3, ABCG1, ABRAXAS1, ACE, ADRB2, ADSL, AGPAT2, ALDH1L2, ANGPTL3, ANO6, ARID1B, ARMCX4, ASTL, ATP6V0A1, ATP6V1D, ATP6V1H, B4GALT7, BACE2, BATF2, BCL3, BLOC1S2, BMP2K, BRD1, C1QBP, C1RL, CACNA2D2, CCSER2, CD300A, CDCA7L, CDIP1, CENPF, CHST1, CIMIP2B, CISD3, COL4A4, COX8A, CPNE8, CTRL, DBI, DENND6A, DLG5, DNAJC17, DNASE2B, DUS1L, DYRK3, ECH1, EIF2S2, ESS2, FBLN7, FFAR2, FPR1, GALNT16, GATA3, GCH1, GMPPB, GNMT, GRB2, GUCY1A1, HAS1, HLCS, HPS1, HPS6, HRCT1, IFFO2, IGF1R, IL4R, INSL3, IPCEF1, KLHL24, KLHL28, LAMA5, LCP1, LOXL2, LRPAP1, LYPLAL1, MAML1, MICOS10, MIEF2, MIF, MKRN1, MPO, MPZ, MT4, NAA25, NEURL1, NHLRC3, NKTR, NOP2, NOP53, NPC1L1, NUFIP2, NXPH1, OR2A5, OXLD1, PACSIN2, PAIP2B, PAK6, PATL1, PES1, PHF13, POC1A, PRNP, PRR14, PXYLP1, RABEP2, RABGAP1, RAD54L2, RBM22, RBMS2, RIC8A, RMND5A, RPS27, RXRA, SACS, SGF29, SIGIRR, SLC16A5, SMC1A, SNAP47, SNX13, SPINK5, SSR1, SUZ12, TAOK3, TFB1M, TFIP11, TLE4, TLR5, TMEM106B, TMEM205, TMEM223, UTP4, WDFY4, ZC3H8, ZCCHC9, ZFP2, ZFTRAF1, ZHX2, ZNF350, ZNHIT3

Column: mmc2.xlsx-Table_S6-Unnamed_37
Genes (141): ABCC4, ADAMTS6, ADGRE2, AP4E1, APEX1, AQP3, ARHGAP35, ARHGEF10L, ATG3, ATP2B1, ATP5PD, ATPAF2, BRMS1, C5AR1, CACNA1A, CAMK1, CAMKK1, CAT, CCDC126, CD200, CDC16, CEBPB, CENPW, CHCHD6, CIAO2B, CLASRP, CLDN5, CLDND2, CLEC4D, CLINT1, CLIP1, CNTNAP2, COG1, COPS3, COX6A1, CRK, CSPP1, CTBP1, CUL9, CWC22, DCAF7, DCTPP1, DDX1, DHX37, DRG2, DYRK4, EIF2AK1, EPRS1, EVX2, FANCG, FAU, FBXO42, FGR, FNBP1, FOS, GABRA4, GATB, GCNT7, GCSAML, GNL3L, GPR68, GSDME, GSTA4, HDHD3, HIF1AN, HOXB8, HSD17B8, HSF1, IRF8, ITGB7, KAT5, KAT6B, KAT8, KIAA1217, KIF14, KIF1B, KLF7, KLHDC7B, LCN6, LIN7A, LRRC40, LSR, MAP2K3, MDFIC, MNMIP1, MPG, MPV17, MYH9, MYLK, MYO1F, NDUFS8, NGLY1, NOL4, NPAS1, NUDT17, NUDT19, OR1N2, OR51G2, PAG1, PCDHA5, PDE8A, PDGFRB, PDRG1, PGAM2, PIDD1, PIK3C2A, PIK3CA, PLEKHO1, PPP2R2B, PPP4R2, PSMD13, PTAR1, RAB14, RAB22A, RAB3GAP1, RFX6, RHBDF2, RIMS2, RNF130, RPL3, RSAD1, SCML4, SETD1A, SIGLEC5, SPG11, SPI1, SPON1, SQOR, SSTR3, TENT5C, TFDP2, TMEM106C, TMEM214, TMEM42, TNRC18, TOR3A, TUBG1, VPS18, WASHC3, WDR70, WNT9A

Column: mmc2.xlsx-Table_S6-Unnamed_38
Genes (141): ABHD4, ACSS2, AGPAT3, AK2, AK5, ALG10B, ANPEP, AP3B1, ARHGAP18, ATG2B, BCL7A, BHLHE41, BOLA1, CCDC125, CCR1, CCR3, CD200R1L, CD300C, CD3D, CDC42EP4, CDC42SE2, CDKN2A, CDYL, CKS1B, CLCN6, CPQ, CSF2RA, CSNK1A1, CSRP1, CTDSP1, CTNNAL1, DGKA, DNAJC5, DRG1, DUS1L, DUSP2, DYNC1I2, DYRK2, EBF1, EFCAB13, EIF4B, ENTREP3, EREG, ETHE1, GABARAP, GALK1, GBP6, GFI1, GHRL, GMIP, GPR26, GRAMD2B, GRK2, GTF2H3, GTF3C2, H2AC8, HADHA, HAUS5, HDAC2, HDDC3, HMX1, HSPA13, IFT22, IFT80, IGBP1, IL17RA, ISL2, ITPA, JAK2, KCND1, KIF21A, KIF22, KLHDC3, KLRC3, KRT82, LAMTOR3, LARP1, LCE1B, LCP2, LHPP, LMF2, LPGAT1, LYSMD3, MAGEA8, MAPK8IP3, MBOAT7, MET, MND1, MSN, MTCL1, NADK2, NAMPT, NAXE, NENF, NRG1, NUP133, NUP62, OPRD1, OR52A1, OR6K2, PAXIP1, PBLD, PHF3, PPP2R2D, PSMB5, RANBP10, RANGAP1, RARS2, RGCC, RNF10, RNF141, RYK, SCAF11, SDHAF2, SEC14L5, SELENOW, SIDT1, SIK3, SKI, SLC37A3, SLX4, SMARCA4, SNCG, SPATC1L, SPRR1A, STK11, TBC1D9B, TIGD4, TMEM60, TNFAIP8, TNFRSF1A, TNFSF12, TSPAN3, UBE2O, UQCC5, VPS11, WDR83, ZBED8L, ZBTB41, ZNF581, ZNF683

Column: mmc2.xlsx-Table_S6-Unnamed_39
Genes (138): ACTR1B, ADAM15, ADAM32, ADAM8, ADGB, ADGRG5, AGMAT, ANAPC1, ANKRD13D, APBA3, AQP7, ASPRV1, ATAD3A, ATP5F1C, BAG3, BEND5, BET1, BIRC7, BTN2A1, CASTOR1, CCNDBP1, CD59, CDC45, CDK4, CFLAR, CHRNE, CHST12, CITED2, CNPY2, COPS9, COQ8B, CPB1, CREM, CST11, DACH1, DCAF8L1, DDOST, DENND1C, DHRS12, DNAJC6, DNAJC8, DR1, EDARADD, EP400, EPHA1, ESRRA, EXO5, FIZ1, FPR3, GBGT1, GID4, GIPC3, GOSR2, GSK3B, HACD1, HACL1, HIF1A, HPS1, IFT122, IGFBP3, IMMP1L, INSL6, IZUMO1R, JUP, KCNB2, KDM2B, KIZ, KLF6, KLF8, KLHL18, KRTAP17-1, KY, LAMTOR2, LGALS9, LIMK1, LONP1, LRFN4, LRRK2, LSM7, MAPRE1, MCCD1, METTL14, MRPL10, MRRF, MTMR3, MTR, MVP, NAXE, NMI, NOAZFP, PACS2, PARP3, PARP8, PCSK5, PDRG1, PDZD4, PIK3C3, PITPNA, PKNOX1, POLR2L, PPP1R11, PRKD2, PTPA, PTPMT1, PYGL, RALGPS2, RERE, RFT1, RNF111, RPS6KA2, RSL24D1, SGPP1, SLC20A2, SLC38A1, SLC40A1, SLC68A1, SLC6A9, SOD2, SPATA6, SRRM1, SUPT16H, SVBP, TAF12, THUMPD1, TMEM141, TPPP3, TRANK1, TSPAN33, WDR43, XPO1, ZBTB16, ZDHHC24, ZFYVE19, ZMYND15, ZNF439, ZNF804A, ZNG1E, ZP4

Column: mmc2.xlsx-Table_S6-Unnamed_40
Genes (143): ABCF1, ABITRAM, ACYP1, ADAR, ADRB2, ALKBH7, ANKRD36, AP4M1, ARAP3, ARFIP2, ARHGEF40, ARL4A, ARMCX6, ARSG, ARTN, ATAD1, ATP6V0C, AXL, B4GALT1, BAIAP3, BATF, BCAM, BMAL1, BOC, CCDC127, CDK13, CDKN1A, CDX4, CEACAM1, CETN2, CHCHD4, CHD1, CHUK, CIPC, CLPB, CMTM4, COBLL1, COL4A1, CORO7, CTF1, DENND1C, DEPTOR, DHX32, DIDO1, DNAJB12, DNAJB8, DNMT1, DRAM1, DRG1, EEF1AKMT1, EFHD2, EGR1, EIF4EBP1, ELAC2, EPN2, ETFA, F5, FAM47B, FAM53B, FBH1, GADD45A, GAL3ST2, GANC, GHRHR, GLIPR2, GZMK, HAUS1, HDHD5, HECW2, HMX2, HNRNPA0, HSPB1, HSPH1, HTRA2, ID2, ID3, IFITM2, IGIP, IL12RB1, IL3RA, KCNQ1, KIR2DL3, KLRC4, LGALS1, LGALS8, MAP2K3, MGAM, MOGS, MORC2, MZT1, NAALADL1, NAB2, NRBP1, NRIP1, NSUN2, NTNG2, ORC1, PARS2, PCBP1, PDCD2L, PEAR1, PHC2, PINK1, PLEKHG1, PNMA2, POLR1C, PRRX2, PSME2, PTRHD1, RAD54L2, RBM22, RBM25, RCBTB2, REEP3, REEP4, RGS16, RNASET2, RNF138, RNF26, RPL23A, RPL34, RPS25, SCN7A, SDF2, SENP3, SLC25A42, SLC4A7, SMC1A, SMCR8, STAP1, TCL1B, TMED5, TMEM161A, TMEM82, TOMM7, TRIP6, TUBB, TUT1, ULK2, ZBTB11, ZC3H8, ZNF335, ZNRF2

Column: mmc2.xlsx-Table_S6-Unnamed_41
Genes (144): ABCB6, ACBD6, ACTG1, AFF1, AKNA, AKR1A1, ALDOC, ANAPC15, AP3D1, APOO, AQP3, ARF1, ARFIP1, ASS1, ATP5F1E, ATP5MF, ATXN7L2, AWAT2, BASP1, BCAR3, BCL7C, BEND2, BTBD8, BTG4, CACNB4, CALHM2, CAMSAP3, CC2D2A, CCDC157, CCNA1, CD93, CDC42BPB, CDK10, CIAO2A, CKAP4, CNP, CNPPD1, COQ3, COX17, CPEB2, CR2, CYP19A1, CYSTM1, DCK, DERL2, DGCR2, DHFR, DHRS7, DOK2, DRC2, DROSHA, DYNLT1, ENTPD7, EPRS1, ERGIC3, EXOSC5, FAP, FBXO21, FBXO44, FNBP4, FOSL2, GAPDHS, GEMIN6, GINS1, GMFB, GNB2, GPR157, GPR68, GPSM3, HNRNPUL2, HSD3B1, IDNK, IER2, IFITM2, ING5, INIP, INVS, ITPRIPL2, KCNK1, KIR2DL2, KLF7, KRT23, LASP1, LAT, LEPROTL1, LRRC2, LYL1, MAD2L2, MAF, MALSU1, MAP1LC3B, MAP3K4, MAP4K5, MGA, MMRN1, MTDH, MYO1F, NAA15, NECAB2, NECAB3, NFAM1, NSUN3, NT5E, NXT1, OAZ2, P2RX3, PHF13, PIGT, POLM, PPM1E, PPP1R21, PREPL, PSMB6, RAB11A, RANBP10, RASGEF1A, RBMX, RCAN3, RPL8, SEC14L4, SERTAD1, SLC29A1, SMC4, SMIM29, SND1, SS18L2, SUMF2, SYVN1, TCF3, TCF4, TGIF2, TMEM239, TMEM253, TOMM20, TPRN, TRIM21, TSPAN16, TVP23C, UBE2S, UNC5A, ZDHHC13, ZNF256, ZNF415, ZNF763

Column: mmc2.xlsx-Table_S6-Unnamed_42
Genes (139): ABTB2, ACAP2, ACTR8, ADCY7, AK5, ALDOA, ANKRD17, AP3B1, ATF3, ATPAF1, BRF2, CADPS, CARD16, CCL14, CCR5, CCR6, CD8B, CDKN3, CEP41, CHRNA3, CLK3, CMPK2, CNBP, CNNM3, COMMD4, COQ7, CPXM1, CSNK1E, CSNK1G3, CSTB, CXCL11, CYP4F2, DEFB114, DIAPH1, DKC1, DPM2, DPP7, DTD1, ECHDC2, ERCC6, FBXL16, FOXJ2, FOXJ3, FUS, GFER, GFOD1, GLUL, GPD2, GPR19, GSS, HADHA, HMGB2, HNRNPAB, HRAS, HS3ST1, HSCB, IL13RA1, IRAK3, ITGA5, ITGAM, KARS1, KAT6B, KIAA1614, KLHDC8A, LDHAL6A, LIG3, LIPN, LPGAT1, LSM7, LY9, LYPD2, MANSC1, MAP1LC3A, MCM2, METTL16, MNT, MOCS2, MOGS, MPL, MXI1, NCOA4, NDUFB4, NDUFV2, NECAB2, NECTIN1, NOL8, NPTXR, NSRP1, NUDT22, NUP210, OGFRL1, OLA1, PARL, PCED1B, PCGF5, PIM3, PNPLA4, PPP1R3G, PRCC, PRPF6, PRR21, PWWP2B, QRSL1, RAB30, RAMAC, RAN, RASA3, RBM7, RGS18, RHOC, RHOQ, RNF19B, RNF34, ROR1, RTL5, S100A11, SCRG1, SLC43A1, SLC52A1, SLC6A9, SMTNL2, SPANXN2, SYT2, TANC1, TLX3, TMA7, TOR4A, TPST2, TRIM47, TST, TWF1, UNC93B1, USP32, UXT, VAMP8, VCPIP1, VRK1, WHRN, ZNF853

Column: mmc2.xlsx-Table_S6-Unnamed_43
Genes (144): ABCC8, ABHD13, ABI3, ACLY, ADA2, AGMAT, AP3S1, APOB, ATP5MC1, ATP6V0C, ATP6V1E2, ATRIP, B4GALNT1, BAX, BRSK1, C2, CBFA2T3, CCNQ, CCS, CD24, CDS2, CDV3, COPB2, COQ8A, DBNL, DEF8, DESI1, DIAPH3, DST, DTNB, DVL1, DYNLT2B, EDNRA, EFR3A, EIF3I, EMC3, EVPLL, EXTL3, FBXO44, FEM1B, FEV, FPGS, FUZ, GABRQ, GMEB2, GPR146, GPRASP1, GRHPR, H3C4, HOMEZ, IFIT5, IFT54, IL13RA1, IL33R, IMPDH1, KATNBL1, KCNH8, KCNMB4, KDM4E, KIF13B, KIF24, KLF6, KLHL18, KLK1, KLRG1, KPNA3, KY, L1CAM, LDLRAD2, LENG8, LILRA1, LTF, LYPLA1, MAGEB2, MAP3K6, METTL3, MLST8, MMP25, MRPL21, MRPL35, MT-CO3, NAALADL1, NAP1L3, NCOA7, NDUFA5, NDUFAF5, NFIA, NHSL2, NIBAN3, NLRP1, NUP133, PAK2, PCSK7, PFKFB3, PHTF2, PJA1, PMVK, POGLUT1, PPIL4, PRKCSH, PRRT1, PTCD3, PTGDR2, PTGER1, PTPN7, PZP, RAB3D, RAP1A, RAP1GAP, RASGRP4, RCSD1, RHBDD2, RNF6, RPF2, RPL24, SAE1, SAMD1, SDF2L1, SEC61A1, SEL1L, SEPHS2, SERPINB10, SLAMF6, SLC34A3, SLC35F2, SNX30, SUMO4, SYNJ1, TAAR2, TAL1, TANC2, TCEANC, TMEM121B, TMEM18, TRADD, TTC32, TTC7B, USF3, ZFP82, ZNF354A, ZNF526, ZNF622, ZNF683, ZNF862

Column: mmc2.xlsx-Table_S6-Unnamed_44
Genes (143): ABCC3, ABRAXAS1, ADGRG5, AGO1, ALG1, ANAPC5, ANKRD46, ANTKMT, ARHGEF7, ASIC4, ATP11B, ATP11C, BCL11A, BLOC1S6, BMAL1, BSN, BTBD6, CAMKMT, CAPG, CCDC174, CCDC88C, CD59, CERS1, CIRSR, CNPPD1, CSRNP1, CUEDC1, CYTH2, CYTIP, DCAF5, DDX3Y, DDX41, DDX6, DEGS2, DNM2, DNMT1, DNTTIP1, DPP7, EPHB6, F13A1, F2RL2, FAM131B, FBXL6, FBXW11, FCSK, FDX2, FLOT1, FLRT2, FOXK2, FOXO4, FTH1, FXR1, GEMIN2, GLIPR1L1, GNL3, GNLY, GOLGA1, GRIK5, GRK3, GRPEL1, GSTP1, H2BC12, HEPACAM2, HIP1R, HMBS, HRH3, IFT27, JPH3, KBTBD8, KCTD20, KIF18B, KIFC1, KRTAP21-3, LEF1, LILRB4, LMO4, LRFN1, LRRK1, MCOLN3, MICALL1, MINK1, MKNK2, MORC2, MRC1, MRPL54, MYH11, NABP2, NDUFS7, NHSL2, NISCH, NLE1, NLRP12, NPVF, NUBP2, NUSAP1, P2RY13, PAWR, PGGT1B, PIKFYVE, PLPBP, PLXND1, POLG, POLR2F, POMC, PPIB, PPM1F, PPP1R14B, PPP1R26, PRICKLE1, PRKCA, PSPC1, RAB20, RASSF5, RETN, RMDN2, RPL14, RPL26L1, RTN3, RWDD1, SDK2, SEC63, SH3RF3, SLPI, SMC1A, SMYD3, SNX29, SPACA6, STAM2, TAFA2, TCF7L2, TERF2IP, TFG, TLK1, TMEM270, TOR1A, TPRN, TRERF1, TUBA3E, ZAR1L, ZCCHC8, ZCCHC9, ZNF239, ZNF597

Column: mmc2.xlsx-Table_S6-Unnamed_45
Genes (140): AASDH, ACO1, AFF1, AGAP1, AGPAT4, ANXA9, AQP5, ARHGEF9, ARID2, ARMC2, ASF1A, ATP6V1A, BAHCC1, BCAP31, BEAN1, CALM2, CARS1, CEP120, CEP44, CHCHD2, CHCHD5, CHEK2, CIRSR, CORO1A, CORO2B, CPSF3, CPTP, CSRP2, CWC22, DEFB103A, DGUOK, DIRAS1, DOLPP1, DPH7, DTX4, EDEM2, ESCO2, ETS1, EVA1C, FARP2, FBXO31, FGF19, FHIP1B, FKBP5, FLVCR1, GARRE1, GMNC, GPR156, GZMK, H2BW1, HDAC5, HMGXB3, HRAS, IER3IP1, IFT52, IL6ST, ILF2, ISM1, KDM1B, KIFBP, KLHDC2, KLHL36, KLHL8, LAMC1, LEPR, LONRF1, LYN, MAPKAP1, MCAT, MLKL, MMS19, MSRB1, MXI1, MYH6, MYH9, MYLK, MYO1F, MYOG, NDUFS4, NMD3, NOX3, NRM, NSMCE1, NUDT16L1, NXPH4, OR14C36, P2RX1, P2RX5, PEAK1, PF4, PKN2, PLET1, PPM1A, PRDX5, PRRG4, PTPRCAP, PUM3, PURB, RBM6, RCAN3, RGL4, RIC1, RMDN1, RMND5B, RPUSD3, RTN1, SAXO4, SCGB3A2, SEMA6B, SHARPIN, SLC25A32, SLC38A2, SLC6A12, SLC71A1, SMARCA2, SMCR8, SNAPC5, SNRPF, SNX29, SNX8, SPACA4, SPEF2, STK10, STX4, SWAP70, TCEA2, TEDDM1, TFCP2, TLR9, TNF, TOX4, TRAK2, TSPAN16, UBN2, VLDLR, VPS37B, WDR74, ZBTB5, ZNF124, ZNF579

Column: mmc2.xlsx-Table_S6-Unnamed_46
Genes (146): ABHD16A, ADCYAP1, AFG3L2, AGAP5, AK4, AP3B1, APBA2, ARHGEF11, ARHGEF18, ARID5A, ARL5A, ARPC2, ATP13A2, ATP5MC1, AUH, AXIN1, BIVM, BLOC1S2, BNIPL, BRK1, BTBD16, CAPNS1, CCDC74B, CCDC82, CDC34, CEP192, CERKL, CMTM7, COLGALT2, COX5A, COX7A2L, CSN1S1, CYB5R2, CYRIA, DAZAP2, DDT, DENND5A, DLG3, DYNLT4, EIPR1, ENAM, ERAL1, ERLEC1, ETV4, ETV6, FAF1, FAM9B, FBXL16, FCHO2, FKBP5, FPGS, FPGT, FYN, GATA6, GLOD4, GMCL1, GPR146, GRAMD1B, GYPB, H1-6, H1-8, H2AC25, HECTD1, HEG1, HGD, IFT25, ILKAP, INCENP, KBTBD6, KIR2DL2, KLHL24, LARGE2, LCA5L, LIMD1, LMO2, LYPD4, MAP4, MED23, MGAT3, MGST2, MNS1, MRPL36, NEK2, NELFCD, NINJ1, NKX2-4, NME7, NOL11, NPTN, NQO1, NUP188, NXF1, OGFR, OMA1, OR2W3, P2RX5, PBX2, PDXP, PEMT, PHACTR2, PITPNB, PPP2R3C, PRADC1, PSMA7, PSMC3IP, QPCT, RIPOR1, SAAL1, SEC14L5, SECISBP2, SEMA3F, SEMA4B, SERPINA10, SF3A1, SIK2, SIM2, SLC35E2B, SLC37A3, SLCO3A1, SMARCA4, SMARCD1, SMPD4, SMYD4, SPATA24, SPECC1, SPTAN1, SSR1, STK31, SYT2, TBL1X, TECPR1, TEX101, TM4SF4, TMEM170B, TPST1, TSPAN13, TSSC4, TTN, TTYH2, UQCRC2, WASF1, WDR1, WSB2, ZBP1, ZC3HC1, ZNF529

Column: mmc2.xlsx-Table_S6-Unnamed_47
Genes (142): ACOXL, ACSBG1, ADAM11, ADIPOR2, AEBP2, AKR1B1, ANAPC5, ANO3, AOC1, AOC2, ARAF, ARHGAP44, ASAH1, ATAD5, AVEN, BACH2, BLVRA, BTBD7, CAB39, CACNA1D, CARNS1, CBLL1, CCL13, CD8B, CDK11B, CENPN, CEP126, CHD2, CHST15, CLCN3, CLDND1, COL18A1, CTLA4, DCUN1D1, DKC1, EBLN2, EIF1AX, EIF5A, ENC1, ETV6, EXO1, FARS2, FBXO22, FDX2, FILIP1, FKBP15, FKBP2, FKTN, FNBP1, FOXD3, FOXO4, GET3, GLRX2, GLTPD2, GPAA1, GPAT4, GPNMB, GPR108, GYS1, HSD17B12, JAZF1, KATNBL1, KBTBD11, KCTD10, KCTD12, KIF1A, KNSTRN, KRTAP9-8, KRTAP9-9, LARGE2, LILRA6, LIX1L, LMO3, LTB4R2, MAS1L, MED4, METTL17, MIF, MPND, MRPL41, MXD3, MYO1C, MYO7B, NDUFA6, OR2AK2, ORAI1, PAFAH1B3, PI4KA, PILRA, PKMYT1, PLEKHO2, PODNL1, POTEG, PPA1, PPCDC, PRPF31, PRRT1, PRRT4, PTPRK, RBM42, RFK, RFLNB, RMI1, RMND5A, RPL39L, RPS13, RRS1, RSPH3, SAC3D1, SEC61G, SEM1, SIGLEC6, SLC16A14, SLC25A6, SLC6A6, SLC71A2, SLC75A1, SNUPN, SNX27, SPATS2L, SPRYD4, SRRM1, STK38, STPG2, TAF15, TANGO2, TBK1, TIMELESS, TMEM160, TMF1, TMIGD2, TOGARAM2, TOMM40, TP53, TSR2, TTI2, TUB, WDR70, ZNF195, ZNF222, ZNF784, ZNG1E

Column: mmc2.xlsx-Table_S6-Unnamed_48
Genes (144): A1BG, ABCC4, ADCY2, AGO3, AKR1C1, ALDH16A1, AMHR2, ANKRD44, ANKRD54, APC, ARHGDIA, ASH1L, ATAD3B, ATP5F1E, AURKA, B3GNT7, BRPF1, BRWD1, CCDC110, CCDC167, CDA, CHMP4B, CHST13, CIPC, CLTA, CMBL, CMTM6, CNTNAP1, COQ10A, CUL4A, DMD, DTX1, EAF1, ELF4, ELP5, EPPK1, ESD, EVX1, FAM204A, FAM229B, FARSA, FBXO46, FHIP2A, GARIN1A, GATAD2B, GNA13, GTF2E2, GYS2, H2AZ1, HERPUD2, HEXIM2, HMGN2, IFIT1B, IFITM1, IPO7, IRS2, ITPK1, KCNE1, KCTD20, KDM6B, KIFAP3, KLF1, KLF6, KLHL6, KLRG1, LAIR2, LAMB1, LAPTM5, LIPM, LRRC4C, LYPD6B, MACROH2A1, MATN4, MEFV, MFAP3L, MLLT11, MMP24, MMS19, MPC1, MPZ, MVK, MYO7B, NAGLU, NCALD, NCR3, NDUFS8, NHP2, NPFF, NPRL2, NRXN3, NUDT9, OR6X1, PAX5, PDE4B, PIP5K1C, PLXNC1, PMFBP1, PNMA5, PPFIBP2, PRKCA, PSG9, PSMA2, RAD54L2, RBM15, RCL1, RHEBL1, RPA4, RPUSD3, S1PR4, SIGLEC6, SIRPG, SLC12A9, SLC25A24, SLC26A3, SLC2A11, SLC35F5, SLC39A7, SLURP1, SLX4, STOML1, STX10, SUN2, SWI5, TAF10, TCEAL4, TCTN1, TENT2, TEX10, TGFB1, THAP4, TMEM216, TMEM64, TMEM65, TRAK2, UQCRQ, VAMP2, WEE2, XKRX, ZBED8L, ZFHX3, ZNF32, ZNF584, ZNF710, ZNF79

Column: mmc2.xlsx-Table_S6-Unnamed_49
Genes (143): ADA, ANAPC7, ARCN1, ARMCX4, ARPC3, ASB16, ATMIN, ATXN2L, BICRA, BPIFA1, BRI3, BZW2, CADM1, CAMK4, CBS, CD274, CDH15, CDKN1A, CETN1, CHCHD1, CMTR2, COX8A, CREG1, CREM, CUL4B, DMAC1, DMAC2L, DND1, DNMT1, DTD1, E4F1, EHD1, EID1, ELP4, EPRS1, FAM131A, FGD3, FGF13, FGFR2, FHIP1B, FLT3LG, FN3KRP, GAK, GJC2, GKAP1, GMPS, GNL2, GNS, GPR174, GPR65, GRB10, GRIN2C, H2AC6, H2BC11, HIVEP1, HLA-DOA, HOXA10, HOXC12, HPGD, IFNAR1, IGF1R, INTS5, IRAK1, ISM1, ITPRIP, KANK2, KCNK9, KCTD4, KDELR2, KDM5A, KIF15, KIF6, KLRF1, LIMD2, LRRC73, LRRC75B, LUM, MANBA, MRPL12, MRPS33, MRTO4, MT1F, MT2A, NAA20, NFKBID, NLRP4, NOP56, OCLN, ODF2L, OR2W3, OR4K2, OR4K5, OR52A5, OR6Q1, OR7C2, PAK2, PARP11, PAX5, PBRM1, PDE3B, PDE7B, PELI2, PES1, PGAP3, PIGR, PLA2G6, POLB, PPP1R21, PSMG4, PXMP2, RAB33A, RC3H2, RCN3, REXO2, RPL10L, RPL23, RPS27L, SCN3A, SECISBP2L, SELENON, SH3PXD2A, SIGLEC5, SIGLEC8, SLC49A3, SLTM, SPTAN1, SRSF1, STT3A, THAP12, TMEM138, TMEM230, TMEM80, TMUB1, TUT7, UBA52, UBE2V1, VIM, WAPL, YOD1, ZNF16, ZNF343, ZNF44, ZNF581

Column: mmc2.xlsx-Table_S6-Unnamed_50
Genes (141): ABITRAM, ACD, ADGRE3, AFF1, AGAP1, AKAP10, ANAPC4, ANGPTL3, ANGPTL6, ANKH, APBA2, ARPC2, ARSL, BARD1, BID, BIN2, CAMK1, CAP1, CD164, CDC42EP4, CDK17, CEACAM4, CEP63, CFDP1, CHMP4A, CHP2, CHRNE, CIC, CIT, CLEC9A, CLN3, COG4, COL7A1, CPSF4, CRYM, CTSH, DGAT1, DLX4, DNAJB9, DNAJC13, EEA1, EGF, EIF4E3, EPHA4, EPS15, EPS8L2, FBXW2, FCRLB, FOXF1, FSTL1, FXYD1, GALNT14, GDPGP1, GGA3, GLRX3, GRB10, HADHA, HLA-DOA, HPDL, IFT54, IRGQ, KCNQ3, KCTD18, KHDC4, KLF5, KLHL42, LCN6, LPP, MANEA, MED13, MEF2A, METTL15, MIB2, MON1A, MOXD1, MRPS2, NAV3, NBPF8, NDUFB1, NDUFS2, NEURL2, NMT2, NOG, NPB, NXPE3, OR4A5, ORM2, OSBPL5, P2RY2, PAOX, PARD6A, PCBD1, PCDHA5, PDCD5, PEX14, PFKM, PFN2, PHPT1, PLEKHB2, PMAIP1, POLR2L, PPA2, PROCR, PRPF31, PSG3, RAB5B, RAPGEF2, RASGRP1, RASGRP3, RBBP6, RBFA, RBM27, RCOR2, RGCC, RILPL2, RNF182, RPS7, RSPH1, RTF2, SART1, SELL, SERP2, SHPK, SPSB2, SRP14, TESC, THRSP, TM9SF4, TMBIM6, TNRC18, TRAF7, UQCC2, YPEL5, ZBTB33, ZCCHC2, ZGPAT, ZNF280B, ZNF574, ZNF583, ZNF653, ZNFX1

Column: mmc2.xlsx-Table_S6-Unnamed_51
Genes (145): A2M, ABCA5, ABR, ADSS2, AEN, AIMP2, ANOS1, AP1G1, ARHGAP19, ARHGAP42, ARRDC1, ATXN3L, BAK1, BBS9, BRPF3, CAPN1, CASP3, CCDC57, CCDC68, CCDC80, CCNDBP1, CDH2, CEACAM4, CFD, CLCN6, CLDN11, CLSPN, CNN2, CRAT, CSRP1, CXCR4, CYB561, CYB5R3, CYB5R4, CYP2A13, DAZAP1, DDX3X, DLG3, DTYMK, EBLN2, EIF4EBP1, EIPR1, ENAH, EPB41L5, EPHB1, EPHB3, ERMARD, FANCE, FARSA, FBXL18, FBXL19, FBXO30, FCER1G, FEZF2, FLOT2, FNDC3A, GAB2, GALM, GNG3, GOLT1B, GPKOW, GPT2, HECW2, HERC1, HMGCS1, HOMER1, HOXB3, HS6ST1, HTR1B, INIP, KCTD17, KCTD6, KLF1, KLHL3, MAP7, MBOAT2, MDH1, MED15, MEF2D, MEP1A, MMRN1, MPV17L2, MRPL11, MRPL48, MRPS23, NBEAL2, NCLN, NFKBIA, NMUR1, NPM3, NXPE2, OR12D2, OSER1, OXR1, PARG, PARP1, PCDHAC1, PFKM, PIK3IP1, PIP5K1B, PITRM1, POLL, POLR1D, PPP1R2, PPP4R3B, PSMD2, RALGAPA2, RASGRP2, RASSF7, REPIN1, RHOG, SDHAF1, SECISBP2, SEMA3B, SERINC5, SH3BP5L, SLC10A5, SLC10A6, SLC35A4, SMPD3, SNX17, SOWAHD, SOX6, SPINK2, SPRR1A, SPTLC1, SUCNR1, SUMO3, TGFB1I1, TGS1, TMED3, TMIGD2, TNFRSF1B, TP53BP2, TRIM6, TRPT1, TTC28, UFM1, VSIG4, ZBTB48, ZIK1, ZMYND15, ZNF281, ZNF3, ZNF70

Column: mmc2.xlsx-Table_S6-Unnamed_52
Genes (143): ADAMTS7, AMFR, ANKRD30A, ANXA2R, APRT, ARMC5, ASGR2, ATAD2B, AVPI1, AZIN1, B3GAT3, B9D2, BICRAL, BLVRB, BSPRY, BUD23, CA4, CCAR2, CCDC174, CCDC28B, CCNC, CCR1, CD300A, CD99L2, CEACAM1, CFP, CIAO1, CIBAR1, CKLF, CLCN2, CLXN, CNRIP1, COPS5, CPSF6, CRELD2, CSNK1D, DDOST, DHRS9, DIPK1B, DIPK1C, DKC1, DNAAF1, DNAJC18, DNMT3A, DPP9, DSC2, DSCC1, DSEL, DTX3L, ELOA, ELSPBP1, EMC7, EPPK1, ERGIC3, ERN2, EXOC8, FBXL4, FCHO1, FGFR3, FGGY, FOXH1, GAPDH, GAPT, GLS, GNG3, GTF2F1, HEY1, HNRNPDL, HOXC6, HPGDS, HPR, IK, IMMP1L, INSIG1, KANK2, KCNG1, KLHL21, KRT32, LANCL2, LRRC10B, LRRC17, LSM11, MAP3K14, MESP1, MPL, MRPS22, MYO6, NEDD4L, NOP56, NPHP4, NT5DC3, OAT, OR8B8, ORAI1, ORAI3, OTOF, OTX2, PCDHA6, PCMT1, PDCD4, PLPP3, PNPLA8, POLR2G, PPP1R15B, PRDM2, PRR13, PSD, PSMB1, PTPN6, PXDC1, RAB9A, RALGAPA2, RASA3, RELL1, RPL19, SAMSN1, SEC24D, SFXN4, SIRPB2, SLC24A3, SMG5, SNN, SPIB, STAT4, STIM1, SUSD1, TFAP4, TFG, TMEM165, TNFAIP2, TOGARAM2, TP53BP1, TRAPPC4, TRIP11, TSNAXIP1, TSPAN17, TUBB2B, VEGFB, XKR4, ZNF37A, ZNF593, ZNF830, ZPR1

Column: mmc2.xlsx-Table_S6-Unnamed_53
Genes (141): ACP3, ADAMTSL2, ADCY7, ADGRE2, ADTRP, ALKBH7, ANKH, ANKRD35, AQP11, ARHGAP17, ARHGAP25, ARHGAP45, ARHGEF17, ASCL2, ATRN, AUTS2, B3GALT6, BRCC3, CA5A, CACNA1I, CAMK2G, CAMK4, CD69, CENATAC, CGGBP1, CHMP4B, CHTF8, CISD3, CNP, COIL, CPNE9, CRB1, CTIF, CYP11A1, DDX21, DEFB129, DGCR2, DHX15, DIDO1, DNAH11, DNAH7, DSP, DUX1, ECHDC3, ESPL1, FABP5, FASTK, FBXO7, FCGR1A, FIBP, FIG4, FUNDC1, GABRA3, GADD45A, GART, GCNT7, GHITM, GIMAP1, GLYATL1, GPLD1, HEMGN, HMGB1, IL18RAP, IL1R1, KCNC4, KCNG1, KIR3DL1, KLHL21, KRTAP10-11, LIM2, LOXL3, LPAR5, LPXN, MACROH2A1, MANBAL, MAP1A, MCCD1, MED25, MEF2C, MICAL1, MRM3, MROH2B, MRPS2, MSI1, MT-CO3, MTIF2, NDUFA1, NDUFA9, NEIL2, NUDT4, NUP153, OR10A5, OR6B1, PADI4, PDS5B, PEA15, PGRMC1, PHB2, PHRF1, PKNOX1, PLBD1, PLEKHA7, PRDM13, PRPF19, RABL2A, S100A2, SEC24A, SERPINI1, SLC30A5, SLC36A4, SLC5A9, SLITRK4, SMARCA2, SMG9, SNRPA, SNRPG, SNX10, SPSB1, STARD3NL, STX2, SWI5, TBC1D25, TFCP2, TFEB, TIGIT, TMEM62, TOMM6, TSC2, TTC7B, UHRF2, USP54, VAMP8, VAV1, WLS, YARS2, ZBED1, ZBTB37, ZCCHC24, ZKSCAN8, ZNF695, ZPBP2

Column: mmc2.xlsx-Table_S6-Unnamed_54
Genes (138): ABL1, ACADL, ACE, ADAM28, ADAMTSL1, APOBEC3F, ARF1, ATP6V0E2, B4GALT1, BCL7C, C3, CA8, CAMKK2, CASK, CASP1, CBX5, CCNT2, CFAP58, CIB2, CKS2, CLEC4E, CLSTN3, COL4A1, COL4A5, COL5A2, COPRS, COX8C, CRABP2, CUL7, CWF19L1, CYTIP, DDTL, DDX59, DERL1, DHX9, DRC1, DUSP18, DZANK1, ECHDC3, EDIL3, EIF2B3, EIF4G1, ELP4, ENPP7, EPDR1, ERGIC1, ERP29, FAM117A, FAM171A1, FGF9, FLII, FTCD, GABRP, GPATCH2L, GRAP2, GTF3C6, GUCD1, HIPK3, HSP90B1, IDH3A, IGF1R, IGSF8, KIAA1958, KL, KLF10, KLHDC9, KLHL18, KLHL5, KRTCAP3, LCP2, LILRA3, LMTK1, LRRC2, LTN1, MAGEA8, MEX3C, MORF4L1, MPG, MRPL47, MRPS28, MS4A12, NACC1, NCAM1, NCR3, NDUFAF2, NFRKB, NIPA2, NIPAL4, NMRAL1, NOG, NTMT1, OLFML2B, OR10G9, OR5M1, OR9G4, OTUB1, PAK2, PLAUR, PMVK, PNPLA1, PPP1R3D, PROS1, PTBP3, PTGS2, PTK2, RAC2, RASSF7, RBBP7, RBM11, RNF145, RNF4, RRAD, RRP8, SCAF1, SIRT4, SLC15A3, SLC22A1, SLC27A2, SLC30A1, SOX5, SOX6, SPNS3, SSH3, SUZ12, TEAD3, TIMM10B, TRAF6, TTC38, TTLL1, TULP3, UBR4, USF3, WARS1, WDR45B, ZNF184, ZNF418, ZNF780A, ZNF839
